Gene lists read by software from the paper's tables and supplementary files (Rummagene). Names were converted to human gene symbols, whatever the organism studied; row order is not kept.

Genes (9): ACTB, CCL5, IL10, CCL2, MRC1, ARG1, CSF1R, SPRED3, IL6
Column: v1.xml-Table_2-Genes

Paper: PMC13541436
